Source: Rummagene, which extracts columns of genes from supplementary tables. Genes are given as human symbols even where the study used another organism, and not in the table's order.

Genes (26): DNM2, DUX4, DNAJB6, DAG1, SELENON, COL6A3, RYR1, POMT2, CAV3, NEB, SGCD, COL6A1, DES, LMNA, ITGA7, TCAP, CCDC78, FKTN, CRPPA, MTM1, LAMA2, DYSF, POMT1, DMD, FKRP, POMGNT2
Column: v1.xml-TABLE_I-Humangene

Paper: PMC4017590
